Paper: PMC9875389
Gene lists read by software from the paper's tables and supplementary files (Rummagene). Names were converted to human gene symbols, whatever the organism studied; row order is not kept.

Column: 41065_2023_265_MOESM2_ESM.xls-supplementary_table_s2-gene_name
Caption: A total of 33**2**  Additional file 2: Table S2
Genes (325): SDR16C5 PNOC DCD SCRG1 LAG3 CTXN3 KRT38 SLC17A1 SBK2 AIM2 KIR3DL2 POMC ZNF831 OLIG2 NEBL CXCL13 PRR4 BPIFB2 ACOD1 FLG2 KRT83 ATCAY EGF P2RY10 MINAR2 BANK1 KLHDC7B APOBEC3A LBP GALNT13 GABRG2 SLC32A1 KCNK17 CDC20B SCGB3A1 TRAT1 GSTA1 NCR1 SLA2 KRTAP2-3 KLRF2 EZHIP SPINK13 CXCL11 CD38 NLRP5 APOL3 FCRL3 IGLL1 TLR8 GARIN6 KIR2DL3 IL21 SMR3A MYH6 IL17A ARL14EPL ARC CCL5 GZMK CCL7 GPR25 PSMB9 SEZ6 BLK KIR3DL1 CXCL9 DLK1 CXCL10 NTSR1 CA6 PRF1 CASP5 BATF2 CRISP1 FAM181B HTR3C HBD ITK CD96 TBR1 GNLY GPR171 CLDN9 IL18RAP ZNF683 GRIN2C AMER3 DCAF8L2 CCL8 H3C14 LTB CXCR6 CCR5 KCNK16 C1orf105 SERPINB12 THEMIS IFNG TAFA4 SYT4 CD3D LAX1 SLAMF7 ZBED2 MS4A1 ZBP1 CXCR5 GATA5 WARS1 KLRC2 LALBA OR3A3 IRF1 FCRLA HTR1E CIITA HTR3E DMRT1 GBP4 KCNA4 CD3G SIT1 P2RX1 CRH TNFRSF13B CD19 FASLG KIR3DL3 LY9 SOAT2 CXCR3 OLIG1 SYCE1 DNER ICAM3 CYP4F12 EOMES CRTAM IFNK KRT20 NUGGC CSN1S1 SLCO1B3 UNC80 TIFAB C11orf21 LIX1 INA CD8A EVX1 CLCA2 OR10Q1 SPRR3 GPR174 CLEC3A CCKBR TFF3 HLA-DQA1 SCGB2A2 C14orf180 PNMA5 SIRPD ANXA10 MS4A6E RTP3 ZP2 ROS1 CCL15 KIR2DL1 C16orf54 TMEM179 PLA2G2D TAP1 CGA BFSP2 C1orf94 KCNJ10 XIRP1 ZNF729 EMILIN3 GZMA SFTA2 SIRPG PRSS56 SP140 KRTAP1-1 HLA-DOA CNMD CASP14 CHIT1 SELENOV ADAMDEC1 NKG7 DPPA2 ZAP70 GBP6 TIGIT MYMK RTP5 UBD IL17F GBP1 TRIM51 ICOS TRIM71 CCL1 MEP1A NRXN1 HS3ST4 EPHA8 CYP2A13 VCX3A HTN1 LYZL2 CCR7 IDO2 NPSR1 IL26 BRINP3 SORCS3 SLCO1B1 MAGEB2 CD3E FTMT CCR2 CYP2F1 SMR3B KLRC1 KLK9 DPYSL5 XAGE3 OPCML CLEC17A IL21R XCL2 MPPED1 SLAMF1 ACAN MOG KLK15 IRF4 PTPN7 CYP4F3 TMEM132D PDCD1 SLC35F1 MUC7 SH2D1A R3HDML FCRL2 TNFRSF17 DAZL ZNF80 GZMB WDR72 GZMM SLAMF6 JSRP1 IL2RB SP5 CYP4F8 SFTPB CTLA4 OLFM3 POU2AF1 GPR50 TBX21 OR9Q1 CTSW ETNPPL DTHD1 FAM3D CRISP3 MZB1 APOBEC3H HBA2 ELAVL3 LIPF UBASH3A PADI3 CSN2 PYHIN1 SSTR3 IDO1 GFRA2 NCAN IL12RB1 IL2RG ITGAL GZMH KNDC1 GBP5 GTSF1L KIR2DL4 AKR1B10 XCL1 HAO1 UGT1A10 MAGEA1 BPIFA1 FABP12 S100A7A CD5 NKX2-1 CRYBA2 C6orf15 MLC1 CD79A NKAIN4 SP7 LCE3A ZNF560 TTC24 CD274 CD2 PRSS33 RPE65 BTBD17 COL2A1 ACCSL IL9R KLRC4-KLRK1 CD27 RNF186

Column: 41065_2023_Article_265.nxml--Gene_name
Caption: value < 0.05 in both univariate Cox analysis and survival analysis were identified (Table **4**)  Genes both significant in univariate cox analysis and survival analysisACCSLCCL1CSN1S1CSN2DCDFLG2GBP1GPR25GZMBIDO1IFNGIFNKIL21KCNJ10KCNK16KLHDC7BLALBALYZL2MPPED1MYH6NKAIN4RP11_520P18.5SCGB2A2SCGB3A1SMR3ASMR3BSOAT2TAP1WARSZP2
Genes (29): KLHDC7B KCNK16 ACCSL LALBA DCD IDO1 WARS1 LYZL2 MYH6 IFNG TAP1 CCL1 GPR25 KCNJ10 SCGB2A2 IFNK GZMB FLG2 ZP2 SCGB3A1 CSN1S1 GBP1 SMR3A CSN2 SMR3B MPPED1 SOAT2 IL21 NKAIN4
